Source: Rummagene, which extracts columns of genes from supplementary tables. Genes are given as human symbols even where the study used another organism, and not in the table's order.

Genes (29): NOTCH3, EEF1A1, TACSTD2, COL6A1, ABCA2, ZBTB38, RARRES2, TAPBP, PSMD2, SUSD2, C1QL1, COL6A2, ETS1, CCDC9B, PLD3, RPL29, ANGPTL4, GDF15, CDKN1A, BCAM, EGR1, EIF3A, ICAM1, CPT1A, LTBP4, PLIN2, FUS, RACK1, NUP210
Column: jtd-17-07-5402-supplementary.pdf-1-Abbreviation

Paper: PMC12340254
